Paper: PMC8898312
Gene lists read by software from the paper's tables and supplementary files (Rummagene). Names were converted to human gene symbols, whatever the organism studied; row order is not kept.

Column: 41420_2022_899_MOESM9_ESM.xlsx-工作表1-Gene_Symbol
Caption: genes with a fold change ≥2-fold in FAS−/− cells versus control cells. There were **3**  Supplementary Table 3
Genes (1882): CLTRN, ABCG2, MOB3B, MDFIC, CYP1A1, PTGS2, NRP1, RBMS3, TTYH2, ETNK1, BCKDK, CLCN5, ANTXR1, SMIM20, H2AC6, ERGIC2, NME4, MGAT4A, PABIR1, PCDH7, KDM1B, RAB27B, BCL11B, RCHY1, TRIM13, ANKRD13C, ARSJ, CREBZF, GRK4, KLHL13, TMEM102, ID1, THBS1, TMEM98, TRMT1L, TRAF5, TSR1, KNL1, MGLL, FRAT2, TRIM16, SSR3, RAPGEF5, HNRNPH3, CHM, AK3, ZNF502, MCAM, CCDC102A, STC2, RAB3GAP1, SCEL, RECQL, STK17B, SLC39A4, RIPOR3, FAM168B, ARHGEF40, STK3, GNB4, CCDC88A, ANKRD2, GLS, ENTPD7, COL5A1, RELB, SUMF1, HTR7, CAPS, SCD, ALOX5AP, MTUS1, TSFM, CAVIN2, TNS3, ERGIC1, ARG2, H1-2, PRAC2, TBC1D30, ACOX2, KRT8, NHLRC3, CLCN4, PLEKHA8, NRIP3, MAN2B1, EYA3, NT5C3B, UBE2D3, EBI3, TRIM6, RPL28, ZNF654, DENND4A, ABI2, TMEM171, NXN, CRNKL1, SH3TC1, HMGCS1, CRBN, CFAP300, HNRNPU, BBIP1, ATM, SLC22A1, JPH2, NFATC2IP, ZC3H14, SLC25A16, L1CAM, FZD2, HS3ST3A1, H2AC25, S100P, NRGN, PAPSS2, MTURN, CDKL3, HNF4G, SUB1, HAUS3, EOGT, TMOD3, RBMS2, TM7SF3, CCDC80, CLDN4, L3MBTL3, PARP8, PLEKHH1, ELL2, NSDHL, CNTN1, SLC9D1, PAK1, VEZT, SLC30A9, COXFA4L3, GRSF1, KIF20B, ENO2, COMMD2, POLE, RANBP2, ERCC6L2, RGCC, HELLS, FDXR, GPR161, EPSTI1, RNF144B, KDM5A, LRFN3, ATP2B1, PRR15, SLK, SPRR1B, FGFR1OP2, DSC2, PSMA5, DCUN1D4, RAN, ARHGEF4, SHROOM3, TARDBP, EVI2A, STEAP3, HAS3, WFDC2, MYBL1, KIZ, JAG1, MAP7D3, EPHX3, RAB1A, ZNF789, GPR176, C1orf21, RHOU, CFB, STAT3, ZNF706, STC1, FRA10AC1, STARD13, SYNGR1, TMEM165, VIM, LIFR, GTF2H3, FAT2, TBC1D32, NNT, TMEM125, PIK3CD, MTHFD2, SH2D1B, RAF1, PIAS2, MICB, FAM149A, KLK13, FAABTP, COPS8, SUSD1, ALPP, EFEMP1, EMP1, NOG, BRAF, PDCD2, SLAIN2, PHLDA1, WLS, TM2D1, PRKCA, DSTN, BORCS5, DERL2, USP15, POLR2A, ARF6, PCYOX1L, CCDC47, PLEKHA7, IL1R1, ADAM12, THOC6, SERPINB7, SLC16A9, NT5DC1, TAPBP, UVSSA, OXCT2, FLT3LG, SERPINI1, MYEOV, RBM17, PHTF2, SFXN3, MTCL1, CDKL1, ZNF23, CAV2, PPOX, NCEH1, CSRP2, TMEM185B, DUSP6, NEFL, QSOX1, MEX3D, SMYD2, RASAL2, ZNF432, RABEP1, PABPC1L, ITGB4, EFNB3, FOXK2, MED14, HCAR3, G6PD, PLAU, RAB23, ZNF718, SERPING1, AFDN, BEX4, KITLG, FBXW2, ULK2, WIPI1, RTL8C, GAL, GALNT18, G6PC3, NFKBIZ, ARMCX3, PROM2, KRT5, MSC, INSIG2, PRKACB, MTAP, HPSE, PATL1, SMPDL3B, LAMA4, ZC3H12A, TMEM154, ANAPC10, FAM20C, OSBPL3, RAB11A, HCFC2, MTHFD2L, TANK, REV3L, TMTC3, H4C8, PAFAH1B1, CLDN23, OPTN, SAT2, EWSR1, GLCCI1, SHE, C6orf62, LTB, FZD10, FAP, TIA1, SNCA, SEC63, PSG9, ZNF224, BDNF, TTC5, PFAS, CYBA, MYBBP1A, LCP1, CTPS2, CAVIN1, NAB1, KIAA1549L, TMC4, KRT14, SMARCA1, FAM149B1, ALG10B, ZCCHC8, SLC46A1, STING1, CDK17, ANKH, WDR1, GAREM1, GPCPD1, LMBRD2, RAC2, MAGI3, NSD2, STK17A, CARD11, DZIP3, UBE2B, SLC27A2, CSRNP1, IGSF9, PSMB9, ZMYM2, NCOA7, TNFSF10, SLC7A2, AURKB, RSL1D1, TP53INP1, CLIC3, NPR2, NAV2, NFYB, ZNF326, SLF2, ANOS1, SMARCE1, ITPR2, GATM, SPTBN1, HNRNPUL2, RPL13A, CLCA2, DNA2, VSNL1, GOLT1B, LRRIQ3, MPHOSPH9, BOLA2, JAG2, M6PR, SOX2, SCCPDH, NF1, PPARD, RBBP9, NAA25, CCND2, SGCB, STAM2, SSBP2, EGR4, LACC1, BACE1, RBBP6, C9orf40, SORCS2, RAB21, KIF5C, DAPP1, CCNY, CSGALNACT1, LBH, LGR4, CEP43, IFNE, CPSF6, MSRB3, KRT6B, RALGPS2, IL20RB, ASCC3, DSG3, NCBP3, ZFC3H1, TCAIM, IL7R, SPAG16, EPG5, RBM33, RNF182, DYRK2, CA12, LANCL2, HNRNPA0, IL1RN, MINK1, PXDN, MOB3A, MED28, C1S, UGGT2, PHEX, FBXL17, SH2D5, CPLX1, ELF4, GRK5, NUFIP1, HSPA4L, CCDC71L, ATP8B2, MBNL3, UFSP1, ATG4C, HSPA5, P2RY2, HOOK3, ZNF85, TENT5A, ZNF630, CYSRT1, ZNF91, PCDHB14, SLC44A1, MAGI2, PPP2R2B, IL13RA2, MCMBP, NQO1, PHF19, SOS2, PROSER1, NHLRC2, RNASEH2B, SLC22A4, CCDC50, CLIP1, MIA3, TPR, BCCIP, BPNT2, S100A7, PANK3, ANXA10, SEPSECS, ABCC4, PLEKHO1, PALMD, SLC6A15, SLC35H1, MEOX1, TP63, BAIAP2L1, PKP1, PDLIM7, BCL11A, KCMF1, CORO1C, FAR1, TNFSF13, CNOT6, CDH13, TNXB, RBM12, STAU2, PDLIM5, EEF1A1, C18orf54, HSD17B7, MAOA, AHI1, IL6, TP53INP2, LPAR3, PTX3, POLR3GL, MTHFSD, HOXC10, RBP1, DCAF8, LCORL, CDC37L1, CDH24, CPT1A, FIP1L1, SLC16A6, GNAI1, B4GALT1, UBR1, HMGB3, SULF2, XRN1, AGO3, RALB, RPS24, USP7, RAB28, TSHZ3, LYPD6, DNAJC6, USP47, KIF21A, SGCE, INPP5F, TBC1D15, ELF3, LURAP1L, TMEM40, PPP2R1B, FERRY3, NAGS, FLNA, MANSC1, LRPPRC, ZNF227, MAVS, VSIR, ARHGEF26, DHRS12, PLAG1, CCDC77, MPP7, AIF1L, C12orf60, UBASH3B, MYO5A, TMEM45A, RASSF9, ZNF256, C7orf57, SLC27A5, SCYL2, BRWD1, VXN, PTGES, MITF, METTL9, TIMM13, S100A14, COL8A1, SCNN1A, TIMP2, IL32, MED31, SAT1, TM9SF1, SHROOM2, TNFSF15, SCRN2, LCN2, CHN1, NACA, E2F7, NPM3, NUDT12, IGFBP3, PTTG1IP, MLXIP, FBXO22, UBR5, LARS1, TPMT, SLC15A2, SLC43A3, FAM114A2, CDH11, SETMAR, IDE, SIPA1L2, KPNA5, CXCL2, TMEM71, MRE11, DSC3, GPR27, KCNK1, ACKR3, HDGFL3, ZNF207, CLPX, PGM2, YTHDF3, CRACDL, MCC, HOXA13, GNAQ, GSDMC, NIN, ANKRD50, ICE2, NIPAL4, CRYBA2, MAP3K9, MORC2, DPY19L1, GCA, PNKD, POGLUT3, METTL26, NCK1, MROH1, DENR, CFL2, BTN3A3, NHS, TNFAIP3, IFI16, EFNB2, FERMT2, COL12A1, PSMD11, UBE3D, MBD5, NPW, NT5DC4, MBNL1, RBM41, IFI6, SLC17A5, CCNT2, TRA2B, KPNB1, TMEM87B, SKIL, FILIP1L, GNE, BICD1, TRNP1, RLIG1, FADS3, CYRIB, ID2, BNIP3, TADA2B, CTSD, SLC10A3, NUP62CL, RAP1GAP2, TFR2, INPP4B, CTDSPL2, TRAK2, PROCR, USP54, PPP1R14C, FAM167A, MMD, ATP8A2, ADD3, AKAP10, CNTLN, DPYSL3, SEC23IP, LEPR, TBC1D31, CCNA1, MED24, STK38L, TMEM256, RBM23, FAM8A1, SRI, ELP2, KRAS, DNM1L, MGARP, SERINC5, PCGF3, CSF2, IKZF5, CRISPLD2, ZC3H12D, MELTF, IL1B, FSTL1, NGDN, PMEPA1, GAD1, CALHM6, RBM18, OLA1, PPP2CA, ARHGEF28, CAST, KIF16B, TRIM29, FOXO1, INSR, WNT10A, FLNC, PRKX, ALOX15, RPL23, SLC25A11, CNGB1, USP3, EHD4, PDE4DIP, MAP3K2, GLS2, CYP1B1, NEDD9, UPRT, AQP3, YTHDC2, NPTX1, ARL10, MACC1, TNFAIP2, NKAP, TIMP1, NEDD1, ITPR1, TMEM231, CXCL8, HACD1, HIVEP3, WBP11, HAUS6, GPRC5B, TBC1D19, DNAJC10, GRPEL1, FN1, FSTL3, NEURL1, BRI3, TMTC4, PICALM, INO80D, CARM1, ATP2A2, MORN4, CDC27, FTCDNL1, SERPINE1, FAT4, DCBLD2, AMDHD2, BRMS1L, TNIP1, STX10, CAPRIN1, PDCD4, H2BC21, MAPK9, PCNX1, TJP1, ATG5, BBS10, TRIM55, FNBP1, TRHDE, RIOX2, TRMT10A, IFITM1, EIF4A2, CALML3, CKAP2, SLC44A3, HELB, SSX2IP, ACVR1C, COTL1, SCG2, KCNJ12, RNF24, HECTD1, UGDH, EVL, DLX2, ABCA1, XG, MATCAP2, BTC, HOXD13, SLX4IP, SHISAL1, RBM47, SMOC2, ARL1, FAM120B, C21orf91, RAB30, C3, WDR12, ATPAF1, CFH, LAP3, SGPP2, CXorf58, OTUD3, BRPF3, SIPA1L1, PSPH, VEGFB, GABRE, MAFF, CCN2, PCM1, CASP2, SDHAF4, SLIT2, LPAR6, MATR3, ELOF1, SPACDR, NOCT, ATG7, INTS6L, PDE5A, APOBEC3B, IGFL1, SOX9, PRKRA, POGLUT2, CDH2, MRPS25, STAT4, FARP1, KYNU, AHCTF1, MRPL42, RC3H1, FOXD1, KCNH2, CYP26B1, ABCA12, TESK2, TRIM15, NFIA, MYNN, LRP6, CENPF, TTC9C, CRYBG2, TYK2, PCMTD1, IL17D, PTP4A3, CD82, PGAP4, SUSD2, SATB2, GRB10, SLC16A5, AK4, FYRD1, NIPAL2, SPATS2, BUB3, UTRN, LAMP2, TMEM52B, ZNF618, JKAMP, PGGT1B, SRSF11, STAT1, SCG5, MMP9, TMX3, CCSER2, DCAF16, RASA3, PTGER2, ARMH3, POLQ, NUP133, CARD14, PHLDB2, SH3BP2, TPM2, GDF11, TLE4, LRPAP1, INTS7, FAM120AOS, FGF2, KREMEN1, COMTD1, MSLN, CAND1, RPA1, U2SURP, OTULINL, USP48, NICOL1, MSRB2, SENP3, CREB3L2, CYCS, RARRES1, EHD1, MCOLN3, GALNT14, TRIML2, HS6ST2, RFESD, INSYN2B, RIDA, HERPUD2, TRERF1, FBXL16, PRKAA1, ELP1, DDIT4, CASP1, NREP, DENND5B, USP9X, NFKBIA, GNGT1, NAMPT, COL4A1, CA13, NUDT5, B9D1, MYD88, CCL20, TMEM144, LY96, TRDMT1, HNRNPD, SPRED1, SLC16A2, KRR1, HSD17B1, CRACR2A, BMP7, USP53, DCTN5, FBN1, CTSC, FHOD3, NAV1, ALG10, MDK, ARL14, MVD, ATF3, DNM1, P3H3, TMEM158, BIN1, ABAT, RASSF8, HBEGF, PSD3, H2AC8, VASN, SLC22A5, LDB1, YARS2, CCT2, HNRNPLL, CEP128, TEK, SLC4A11, LRCH4, CCDC93, SLC2A6, MECOM, RAB31, TTLL11, NUP153, GCN1, EDN1, SNX10, MTCH2, RESF1, ALS2, EXTL2, METAP2, CCDC169, URGCP, RAP1B, TMEM185A, C6orf52, ARGLU1, GALNS, MGAM, TBC1D8, KMT2E, FZD3, STEAP2, ABLIM1, HSPH1, TMED4, SPMIP4, RAB7B, CST6, TMEM265, GPR137B, ANTXR2, NRDE2, MAST4, COX20, PARD6B, PARPBP, ARL8B, MAPK8, ZNF33A, TPM1, CFAP184, NEDD4L, EIF3E, PTPN6, C2CD5, PRXL2A, KRT6A, GPNMB, RAB29, TBC1D8B, INPP1, FBXO2, COMMD10, IFIT5, RNF38, LYRM7, PPARGC1B, IL33R, PI4K2B, DST, DNAJC12, MCTP2, ASPHD2, MYO5C, CRIP1, WSB1, LHX3, AGAP1, RBKS, RUFY3, PCGF6, HR, TSPAN18, OSBPL8, WDHD1, NUDT13, MAP4K5, FCF1, LAMTOR3, GPATCH2L, SRPX, FLRT2, SH3PXD2A, USP14, SBNO1, KIF13A, TNFRSF19, HERC5, TTLL7, ADA, OLR1, RND3, KIF3C, MUC12, GPR137C, IRAK2, PLEKHA4, C1QTNF1, TSPAN1, SECISBP2L, CCDC91, CLDN7, ELAVL1, PDK3, SH3RF2, HTR1D, PPP1R1C, ITGBL1, SRR, ANAPC5, ABCD3, REEP3, IFIT2, PPP2R2C, ADPRM, HEBP1, CAMSAP2, FKBP2, DTX4, QDPR, SOD2, LRRC8C, PARP11, BHLHE41, ADGRL2, NAP1L1, PPP4R4, DYNLT2B, LCMT2, TUBA4A, S100A2, TOGARAM1, MKRN2, EMG1, KCNAB2, DPYSL5, VCAN, IKBIP, OXR1, TRIM59, IL1R2, RFX3, SERPINE2, FBXL15, PINLYP, ABTB2, CTSS, ICAM1, BLNK, CAMK2G, FSD1L, TBL1X, NOP2, DNAJC19, ANKRD28, FEZ1, KCNJ15, CDH5, GRB14, ATAD1, SENP6, MLLT3, TNS1, RGS3, ADCY1, ATOSB, ADGRL1, ZFP41, NR1H3, PDZD8, KRT23, TCF4, SLC15A4, STRN, BID, AGFG2, HCLS1, MLYCD, TACC2, EYA2, SF3A1, CDYL2, GJB2, PYROXD1, TSPAN2, ITGB2, PARD6G, DAB2IP, RNASE7, LARP4B, ZNF426, KRT19, FXR1, TFPI, MAEA, ANKRD10, CARD16, CSAD, TOP6BL, CBR4, RAP1GDS1, PHB2, RADX, PAG1, KLHL36, CNOT6L, TATDN3, FHIT, EIF2AK4, MTLN, NSL1, ZRANB1, RBPJ, SGK1, NMRK1, STK32B, RAP2C, QTRT1, SCRN3, ASPH, NDFIP1, EIF3F, SPATA17, TOX2, KLF3, IGF2BP1, CLASP2, TRIP11, CAP2, LRRC37B, PPFIBP1, SACS, NUDCD1, SUGT1, ZCCHC4, MMP1, PIGK, TMPO, AGPS, MRPL34, MPZL2, HSD17B11, EDNRA, GLTP, HTATIP2, IFIT1, TPD52, SGMS2, C12orf57, TMEM156, CACHD1, ZMYND11, PPA2, HUS1, PLCXD2, APBB2, PLXNA3, PACRGL, PSPC1, XRCC4, PLCL2, CDKN1B, HK2, GNG11, N4BP2, SLC7A1, PDS5A, CFAP251, LIF, OBSCN, GART, AMPD3, LRIG3, PAWR, EIF3H, SRSF7, NUDT16, CNST, KLF8, ATXN3, TNRC6B, CDA, RPS20, OXSR1, WDR11, E2F5, PCSK6, KMO, SHISA2, CFAP95, CLEC2B, ARHGAP44, SLC25A21, LYPLAL1, ANKS6, MAN2B2, FNDC10, CRIPT, SEMA3C, ABHD4, P4HA2, NDRG3, EVC2, CSNK2A1, CBLL1, DIXDC1, C3orf38, SREK1, FRS2, DMD, NFKBIE, PCSK5, CHST14, TMEM170A, FAM177A1, SYNC, ARL6, CUL3, TGFBR2, SERTAD4, PPP6C, MRPL43, DDX50, MAOB, TENT5B, RB1CC1, RSPH3, ALDH3A2, FAM162A, PHKA1, ZSCAN29, HEY1, TLK1, ATF2, HOXA1, DICER1, REEP5, NEO1, NUP107, OPN3, INHBB, FRMD6, PI3, BMPR1B, MOCOS, BAG3, TMIE, JADE1, RFX2, G0S2, TLL2, FOXA2, EP400, SLC6A6, SERPINB3, ATP5MG, GPATCH2, PYCARD, PLBD1, PEG10, FST, DCUN1D5, ABTB3, AGTPBP1, TSC22D1, JDP2, ZNF222, TENM2, ARRDC3, AKAP12, FOSL2, RAP1A, SPINT1, SMC6, DUS4L, ARHGAP25, NRSN2, RAB27A, LCOR, NBL1, TCOF1, IL20RA, SDSL, VSIG10, CYB5R2, PLOD2, STOM, ITFG1, TXK, PNISR, CADM4, ZSCAN25, EDIL3, IDS, SLFN5, GSDME, GTF2IRD2, MPI, PTHLH, AHNAK, ENDOD1, TLR4, PSMD9, B3GALNT1, TIGD7, TXNIP, WDR33, STX3, ALDH2, PPP4R2, OGFRL1, CAPSL, ORAI2, ZNF608, ESYT2, LONRF3, CDK14, CELF2, RGS7, SEL1L3, MIMS1, BIRC3, LLPH, CCDC8, JCAD, KCNAB1, BEX2, LTA4H, BLACAT1, PLAAT3, FAM53B, CCDC92, ZBTB49, STRBP, RAB3B, ABCA5, GNPTAB, VNN1, SSPN, COL17A1, TLCD2, RWDD4, MZT1, TWIST1, MRPS14, NHERF2, PABIR2, ATP7A, EPHA4, F8, ERO1B, PTGER4, GTF3A, APOL6, ID3, PLTP, IPO7, VSIG1, YEATS4, IVD, CABLES2, SLC6A11, C11orf68, TMEM132A, CEP152, AFF3, MAN2A1, SLC35E3, XPOT, ZNF431, MEGF6, COX7B, GLIS2, ENTPD3, RUBCNL, NNMT, TRNT1, ETFRF1, PRR16, VCPIP1, INAVA, SLC52A2, NECTIN1, EFNA1, THEM4, NDFIP2, BMP1, RPL22, AP4S1, WDR35, IL36R, FBXL4, DNAJC9, MRPS30, SPPL2A, SLC2A4RG, DUSP4, TRIO, MRPL4, EEF1A2, G2E3, SPARC, FRAT1, RCAN3, SYT1, FAS, TRAPPC6A, ATL1, NIPAL1, PSME4, AKR1B1, IL1RAP, SPHK1, CAPRIN2, TGFB2, RTL8A, LPCAT3, THBD, RIMKLB, BMAL2, VAV3, AP1S1, KRT80, BGN, HCFC1R1, CYB5B, SH2D2A, AKT3, ZFYVE16, HMGA2, ZNF875, TTC33, TMEM116, HMCN1, LTBR, CXCL1, FAM114A1, DIPK1A, NDST1, MECP2, CHMP4A, APOC1, TCF3, NXPE3, PAK6, TNFRSF18, CCDC69, PAX9, DRC8, PDS5B, GALNT16, NKX1-2, HDAC9, TMCC3, TM9SF3, METRNL, USP13, SAXO6, ZBED11, TAPT1, OASL, INSIG1, ASS1, HTT, CREBL2, SREBF1, ADAMTS18, PCNX2, MOXD1, RUNDC3A, VAPA, MOSPD1, ARMCX5, DIAPH2, OGFOD2, CCDC88C, SRPK2, ADD1, ATF7IP, IPO5, CD47, ZBTB10, GPX2, IRF5, TIAL1, ZNF791, BARX1, TMEM128, MYL9, SERPINB13, N4BP2L2, MEIS1, NHLH2, METTL21A, FAM13A, UNC5A, CBX3, SCPEP1, LRP10, ZNF596, HNRNPDL, GASK1B, COCH, KLF4, COL4A6, PPP2R2A, BCL2L2, ABLIM3, RAB2A, GSPT1, ERV3-1, MPRIP, KRCC1, B3GLCT, SFI1, COPS7A, ETS1, CGN, SOAT1, ACSL3, USP51, TLR3, FBXO32, ARRDC4, OCLN, ADAMTS6, CUL5, DDX11, BLOC1S4, JAM3, QKI, NDRG1, ANLN, MAP3K5, FOXP1, ING1, INHBA, GOLT1A, PDCD6IP, DYNC1I2, IPO8, FTH1, UPP1, ACTR3, HS1BP3, CD70, HHAT, EPOR, SDCBP, GPX8, EGR3, CYBRD1, PCSK9, LOC728392, PPM1L, ARHGAP5, UBE2G1, STYXL1, DTX2, MPND, FAM204A, ADAM10, DNAJC21, IL11, ENAH, ZDHHC2, HTRA2, ICA1L, MIB2, NEXN, SUDS3, EPPK1, DPP7, TUFT1, FGF5, MIA2, NT5E, CA9, SSH1, TPK1, ZHX2, SMIM14, CNIH1, HNRNPR, SYTL4, EIF3A, PEX39, FOXC1, HORMAD1, COL4A5, EREG, PTPRN2, ZMIZ2, ALMS1, RDM1, PWWP3B, CAMSAP3, PTPRG, CORO1A, SWAP70, SRSF3, NR2C1, AFAP1L1, HEMK1, GDF15, LIMCH1, TEX9, ROR1, INTS13, RNFT1, COBL, COQ3, SPPL3, PLEKHB2, SANBR, CXCL3, ZCCHC7, ABRAXAS1, PTCD3, PLEKHA5, CHML, SNRNP48, RSAD1, PURB, PWP1, ZC3H12C, CFLAR, IRF1, EXT1, POP5, CXorf38, PDGFB, PLAUR, RIOK2, UBQLN2, ARRB2, ZNF75D, KLRC3, PPP2CB, TFAM, ZDHHC17, OLFM1, APOL1, BTN3A2, NCOA2, CLIC4, CNOT4, SLC2A3, FAM171B, WAPL, RPL35A, HSD3B1, FNIP2, BMPER, HSPA4, PLEKHA6, AEBP2, ARPC1B, CPD, HIPK3, DUSP1, DMC1, PPIC, CGGBP1, CTBP1, P3H2, FBXL5, ANKRD22, NME7, ARSD, ATN1, ATP5MC3, SERPINB9, DOP1B, MMP2, TMEM237, HNRNPC, BEND7, ABCG1, AFAP1, TAB3, PLAA, PLLP, TRIP12, UCHL1, RRAD, S1PR5, DDX60L, ZNF397, MRFAP1L1, SGSM3, DIO2, PRSS23, RIMS2, IFRD1, SERP1, SSBP3, SLC35G1, LRATD1, FBXO36, DAW1, ITGA4, STON2, DAB2, NGF, TRIM56, IFT56, DNAH5, RTTN, MAP2, MAP1B, CYLD, SFXN1, RDH13, PERP, SQLE, FPGT, CYP2S1, COL9A3, LOX, ZNF266, EIF4E, SCAMP1, BCL7A, SYNCRIP, SELENOM, FBRSL1, ZC3H13, RPP30, PRAF2, CYTH2, CMTM8, SH3TC2, THAP2, SMAD9, LRP11, CPEB2, DZANK1, EVI5, UBE2K, H3C10, LAMA1, GSAP, MMP28, ALS2CL, PPM1A, HYCC2, SERPINA3, EDEM1, EEF1AKMT2, DLL1, LYLDT1, ZNF121, COL4A2, ERO1A, CDKN1A, CTDSPL, S100A9, STEAP4, TGFBR3, WNT7B, AKR1A1, GADD45A, UBE2V2, MTM1, RALA, BMPR1A, ATP6V1H, NAPEPLD, SLC7A7, NAF1, MICOS13, ZNF485, ZNF655, LYPD1, WDFY2, POLR3G, SCD5, RAB38, PFKFB3, ST3GAL6, CYP7B1, STYX, SPART, ST3GAL1
